Gene lists read by software from the paper's tables and supplementary files (Rummagene). Names were converted to human gene symbols, whatever the organism studied; row order is not kept.

Genes (10): ATP5PF F10 F11 F12 F2 F3 F5 F7 F8 F9
Column: fgene-12-644484.nxml--ID
Caption: This operation ensures the validity of the test. The test results are shown in **Tables 1**  Result of benchmark functions (F1–F13) with 30 dimensionsF1F2F3F4F5F6F7F8F9F10F11F12F13

Paper: PMC8165483
